Paper: PMC7848080
Gene lists read by software from the paper's tables and supplementary files (Rummagene). Names were converted to human gene symbols, whatever the organism studied; row order is not kept.

Column: Table_2.XLSX-Sheet1-Target
Caption: members of the Rhodopsin family, with many known to couple to Gαi/o family members (**Supplementary Table 2**)  Summary of Cas9 gRNA and TIDE oligonucleotide sequences used in knockout of all investigated genes. All sequences are given 5′-3′. On- and off-target scores are those provided by the gRNA supplier (IDT)  Click here for additional data file
Genes (29): S1PR4 CXCR3 CCR7 PTGER4 CCR4 CCR8 CCR2 GPR183 GABBR1 P2RY8 CXCR4 LPAR6 CD28 LPAR2 GPR132 P2RY10 TAS2R19 GPR18 VIPR1 GPR65 GPR174 GPR15 CYSLTR1 CD19 PTGER2 CCR6 S1PR1 GPR171 CYSLTR2
